Paper: PMC9399107 (part 8 of 9)
Source: Rummagene, which extracts columns of genes from supplementary tables. Genes are given as human symbols even where the study used another organism, and not in the table's order.

Column: 41467_2022_32627_MOESM6_ESM.xlsx-NK_NKT_and_γδT_subsets-gene_name_NK_GNLY
Caption: PCA, UMAP, and Leiden clustering independently for further analysis. For these analyses, the first **3**  Supplementary Data 3
Genes (492): ABHD17A ABI3 ACAA2 ACAP2 ACP1 ACTB ACTG1 ACTN4 ACTR3 ADAM8 ADD1 ADD3 ADGRG1 ADRB2 AGTPBP1 AGTRAP AHNAK AKNA AKR1C3 ANAPC11 ANXA11 ANXA4 ANXA6 AOAH AP2S1 APMAP APOBEC3C APOL6 ARHGAP25 ARHGAP30 ARHGDIB ARHGEF3 ARIH2 ARL4C ARL6IP4 ARPC1B ARPC2 ARPC3 ARPC5 ARPC5L ARRB2 ASCL2 ATM ATOX1 ATP5F1E ATP5MC3 ATP5ME ATP5MF ATP5MJ ATP5MK ATP5PB ATP5PF ATP6V0E1 ATP6V1F B2M BANF1 BBLN BCL2L1 BIN1 BIN2 BRK1 BSG BST2 BTN3A2 C12orf75 C1orf162 C1orf21 CALM1 CALM3 CALR CAP1 CAPZB CARD16 CAST CCDC28B CCDC69 CCDC85B CCND3 CD160 CD164 CD244 CD247 CD2BP2 CD300A CD38 CD47 CD53 CD63 CD7 CD99 CDC42 CDC42SE1 CDK2AP2 CDKN2D CEBPD CEP78 CFL1 CHST12 CHST2 CISD3 CLIC1 CLIC3 CMC1 COPS9 CORO1A COX5B COX6A1 COX6B1 COX6C COX8A CSK CST7 CTBP2 CTDSP1 CTSC CTSW CX3CR1 CXCR2 CXXC5 CYBA CYFIP2 CYRIB CYTH1 DAB2 DBI DBNL DCTN3 DDOST DENND2D DGKZ DHRS7 DIAPH1 DIP2A DOK2 DRAP1 DSTN EDF1 EFHD2 EIF3G EIF5A ELOB EMP3 EOMES FCER1G FCGR3A FCMR FCRL3 FCRL6 FEZ1 FGFBP2 FGR FHL3 FLI1 FLNA FLOT2 FNDC3B FTL G6PD GABARAP GFOD1 GIMAP1 GIMAP4 GIMAP7 GK5 GLIPR2 GLRX GNAI2 GNB2 GNG2 GNG5 GNLY GNPTAB GPR65 GPSM3 GSAP GSN GSTP1 GUK1 GZMA GZMB GZMH GZMM H1-4 H3-3A H4C3 HAVCR2 HBB HCLS1 HCST HDDC2 HIPK2 HLA-B HLA-C HLA-E HMGN3 HMOX2 HOPX HSH2D HSP90B1 ICAM2 ICAM3 IFITM1 IFITM2 IFITM3 IGF2R IGFBP7 IL16 IL18RAP IL2RB IL2RG INPP5D IQGAP1 IQGAP2 ITGAL ITGAM ITGB2 ITGB7 JAK1 KCNAB2 KLF2 KLF3 KLRB1 KLRD1 KLRF1 LAIR1 LAIR2 LAMTOR1 LAMTOR4 LAPTM5 LASP1 LAT2 LCP1 LGALS1 LGALS9B LIMD2 LITAF LMAN2 LNPEP LPCAT1 LRP10 LSM3 LSP1 LY6E LYN M6PR MAPK1 MAPRE2 MAT2B MATK MBP MCTP2 MIB2 MIEN1 MLC1 MMP23B MSN MT-CO2 MT-ND5 MTPN MTSS1 MYBL1 MYDGF MYL12A MYL6 MYO1F MYO1G MYOM2 NAA38 NCAM1 NCR1 NCR3 NDUFA1 NDUFA12 NDUFA2 NDUFA3 NDUFB2 NDUFB7 NDUFS6 NDUFV1 NEDD8 NFATC2 NFATC3 NHERF1 NKG7 NMUR1 NRROS NT5C NUCB1 OSBPL5 OSTF1 P4HB PDIA3 PFN1 PGLS PIK3R5 PIM1 PLAAT4 PLAC8 PLEK PLEKHA1 PLEKHF1 PLEKHG3 POFUT4 POLR2G POLR2L POLR3GL PPIA PPIB PPP1CA PPP1R18 PRDX5 PRELID1 PRF1 PRKCB PRKCH PRMT2 PRR13 PRSS23 PSAP PSMA7 PSMB10 PSMB8 PSMB9 PSME1 PSME2 PTGDR PTGDS PTGER2 PTPN12 PTPN18 PTPN4 PTPN6 PTPRA PTPRC PTPRCAP PXN PYCARD PYHIN1 RAB1B RAB27B RAB29 RAB37 RAB5C RAB7A RAB8A RAC2 RALY RAP1B RAP1GAP2 RAP2B RASA3 RASGRP2 RASSF1 RASSF4 RASSF5 RCSD1 RGS19 RGS3 RHOA RHOC RHOF RHOG RIN3 RIPOR2 RNF126 RNF166 RNF213 RPA2 RPL37A RPL41 RPS6KA1 RTN4 S100A4 S100B S1PR1 S1PR5 SAMD3 SAMHD1 SASH3 SCLT1 SCP2 SDF4 SEC11A SEC61G SELENOW SELPLG SEPTIN7 SEPTIN9 SERF2 SERPINB1 SERPINB6 SETD3 SH2D1B SH3BGRL SH3BGRL3 SH3BP1 SH3BP2 SH3BP5 SH3KBP1 SHISA5 SIGIRR SIGLEC7 SIPA1 SLAMF7 SLC25A20 SLC44A2 SNX3 SORL1 SPN SPON2 SRP9 SRPK2 SRSF9 SSNA1 STARD3NL STK10 STK38 STUB1 STX8 SUN2 SUPT4H1 SYK SYNE1 SYNE2 SYNGR1 SYTL1 TADA3 TAOK3 TAPBP TBC1D10C TBCB TBX21 TCF25 TES TFDP2 TGFB1 TGFBR3 THEMIS2 TIMP1 TINF2 TLE5 TLN1 TMA7 TMED2 TMED9 TMEM160 TMEM258 TMSB10 TNFRSF14 TNFRSF1A TPI1 TPM3 TPST2 TRAF3IP3 TRAPPC1 TRIR TSC22D4 TSPAN32 TTC38 TUBB TWF2 TXK TXNIP TYROBP UBB UBE2F UBE2I UBE2L6 UBL5 UCP2 UHMK1 UQCR10 UQCR11 USP28 UTRN VAMP8 VASP VCL VPS26B WAS WDR1 WDR83OS XAF1 XBP1 XCL2 YBX1 YWHAB ZAP70 ZCCHC17 ZEB2 ZNF600 ZNHIT1

Column: 41467_2022_32627_MOESM6_ESM.xlsx-NK_NKT_and_γδT_subsets-gene_name_NK_IL7R
Caption: PCA, UMAP, and Leiden clustering independently for further analysis. For these analyses, the first **3**  Supplementary Data 3
Genes (487): ABHD15 ABHD2 ADAM10 ADGRG3 AFF3 AGPAT5 AHI1 AHR AKAP17A ANKRD10 APEX1 APP AQP3 AREG ARHGAP10 ARL14EP ARL4A ARL5B ATP5F1A ATP5MG ATP6V0C ATP6V1G1 ATP8B4 B3GNT7 BACH2 BAZ2B BCL3 BEX2 BEX3 BEX4 BHLHE40 BIRC3 BST2 BTF3 BTF3L4 C1orf162 C20orf204 CA2 CAPG CAPN12 CASP3 CAT CCNG2 CCR7 CD164 CD2AP CD300LF CD44 CD55 CD59 CD63 CD7 CD74 CD83 CDC42SE1 CDK6 CEP83 CHD1 CHD9 CHKA CHMP1B CIDEB CIRBP CLEC11A CLNS1A CMC1 CMTM6 CNOT2 COL9A2 COTL1 COX5A CRTAP CSF2 CSRNP1 CST3 CTNNB1 CTSA CTSH CTSW CUX1 CXXC5 CYSLTR1 DARS1 DCAF11 DDIT4 DDT DDX3X DHRS3 DMAC1 DST DUSP1 DUSP2 EDF1 EEF1A1 EEF1B2 EEF1G EEF2 EIF3E EIF3H EIF3L ELAPOR1 ELK3 ELL2 ELOVL5 EML4 ENO1 ERGIC1 ERGIC3 FAM177A1 FBL FCER1G FES FHL1 FKBP5 FLOT1 FOS FOSB FOSL2 FPGS FUCA2 FURIN FUT8 FXYD5 FXYD7 FYTTD1 GADD45B GATA3 GBP4 GLUL GNA15 GNAQ GNLY GOLIM4 GPR183 GRAMD1A GRAMD1B GRINA GSN GSTM2 HADH HADHA HECTD1 HERPUD1 HIF1A HINT1 HLA-DRA HMGN1 HMGN3 HNRNPA0 HNRNPA1 HNRNPK HNRNPUL1 HOXA7 HSH2D HSP90AB1 HSPB1 HSPD1 HTATSF1 HVCN1 HYI ICAM1 ID2 IER2 IFITM2 IFITM3 IFRD1 IFT57 IGFBP4 IGFBP7 IL18 IL18R1 IL1R1 IL23R IL2RB IL4I1 IL4R IL7R ILK IMPDH2 INPP1 IRAK3 IRF2BP2 ITGAM ITGAX ITGB1 ITM2C JAG1 JMY KCTD9 KDM5B KDM6B KDSR KIT KLF2 KLF4 KLHL6 KLRB1 KLRC1 KRT81 KRT86 LAIR1 LDLRAD4 LMNA LSM4 LSR LST1 LTA4H LTAP1 LTB LTC4S MACROH2A1 MAFF MAML2 MAML3 MAP3K8 MAPKAPK3 MBOAT7 MED13L MEF2A MEF2C MFGE8 MGAT5 MICU3 MIF MIS18BP1 MLEC MMRN1 MPG MPST MRPL14 MT-ND1 MTHFS N4BP2 NACA NAP1L1 NBDY NCALD NCAM1 NCOA7 NCR1 NDUFS8 NFE2L2 NFKB1 NFKB2 NFKBIA NFKBID NFKBIZ NFU1 NHP2 NINJ1 NME2 NME3 NOP53 NPM1 NR4A1 NR4A2 NR4A3 NRIP1 NSMCE1 NUCB2 NUTF2 NXT1 ORAI2 OSTC OXR1 PABPC1 PABPC4 PAK1 PCDH9 PCMTD1 PDE4B PDE6G PEBP1 PECAM1 PER1 PFKFB3 PGLS PIK3AP1 PIM3 PLAC8 PLCG2 PLD3 PLK2 PLSCR1 PNISR PNN PNRC1 POLR1F PPP1R15A PRAM1 PRDX5 PRKAR1A PRMT1 PRMT2 PRMT2IP PRMT9 PRPF6 PTGDR PTP4A1 RAB11B RAB11FIP1 RAB37 RACK1 RALA RANBP2 RBPJ RCSD1 REL RELB RHOB RILPL2 RIN3 RIPK2 RIPOR2 RNASET2 RNF130 RORC RPL10 RPL10A RPL11 RPL12 RPL13 RPL13A RPL15 RPL17 RPL18 RPL19 RPL22 RPL22L1 RPL24 RPL26 RPL27 RPL29 RPL3 RPL31 RPL32 RPL34 RPL35 RPL35A RPL36 RPL37 RPL37A RPL4 RPL5 RPL6 RPL7 RPL7A RPL8 RPL9 RPLP0 RPLP1 RPS12 RPS13 RPS14 RPS15A RPS18 RPS19 RPS2 RPS23 RPS24 RPS27A RPS28 RPS3A RPS4X RPS5 RPS6 RPS6KA3 RPS7 RPS8 RPS9 RPSA RRBP1 RUNX2 SATB1 SCML1 SCN1B SDCCAG8 SEC11A SEC14L1 SELENOH SELENOS SELL SEPTIN11 SEPTIN6 SERPINB6 SERTAD2 SESN1 SGK1 SH2D1B SKAP2 SKIL SLC16A3 SLC25A36 SLC25A39 SLC25A5 SLC44A1 SLC7A6 SMAP1 SMAP2 SMDT1 SOCS1 SOX4 SPAG1 SPECC1 SPINK2 SPINT2 SPRY1 SPTSSB SRGAP3 SRGN SRI SSBP2 ST13 ST3GAL1 STAC STAM STAP1 SVIL SYK SYPL1 TAGLN2 TARS3 TCF4 TCF7 TCIRG1 TCTN3 TEC THEM4 TIAM1 TIMP1 TIPARP TLE1 TLN1 TMED10 TMEM123 TMEM14B TMEM14C TMEM243 TMIGD2 TNFAIP3 TNFRSF11A TNFRSF18 TNFRSF25 TNFRSF4 TNFSF10 TNFSF11 TNFSF13B TNFSF4 TOX2 TP53I13 TP53INP1 TPI1 TPM4 TPT1 TRAF5 TRIM44 TSC22D3 TSPAN3 TSPAN32 TSPAN4 TSPO TSTD1 TTC3 TTC7A TTN TXK TYROBP UBE2J1 UCP2 UNC93B1 VPS28 VWA5A WDFY2 WDR83OS WSB1 WTAP XCL1 XCL2 YWHAH ZEB1 ZFAND5 ZFP36 ZFP36L1 ZFP36L2 ZMAT4 ZNF217 ZNF331

Column: 41467_2022_32627_MOESM6_ESM.xlsx-NK_NKT_and_γδT_subsets-gene_name_NK_XCL1
Caption: PCA, UMAP, and Leiden clustering independently for further analysis. For these analyses, the first **3**  Supplementary Data 3
Genes (486): ABCB1 ABHD15 ABLIM1 ACAP1 ACP5 ACTN4 ADAM28 ADGRE5 ADGRG3 AFF4 AGK AKAP9 AKNA ALOX5AP ANKRD37 AOAH APOBEC3G AREG ARF6 ARHGAP9 ARID4B ARID5A ARL4A ARPC5L ATF3 ATP1B1 ATP5F1D ATP6V0C ATP8A1 ATP8B4 AUTS2 B3GNT2 B3GNT5 B3GNT7 B4GALT1 BAZ2B BCL3 BCO2 BDP1 BEX2 BEX4 BHLHE40 BST2 BTG1 BTG2 CAPG CAPN12 CASP3 CASP4 CBLB CCDC69 CCL3 CCL3L1 CCL4 CCL4L2 CCL5 CCNH CCNJL CCR9 CCSER2 CD160 CD247 CD38 CD44 CD55 CD63 CD69 CD7 CD74 CD83 CD9 CD96 CDC42SE1 CDK17 CEBPD CEMIP2 CERS4 CFLAR CHCHD2 CHD2 CHD9 CHPT1 CHST11 CHST12 CKLF CLASP1 CLDND1 CLEC2B CLIC1 CLIC3 CLK1 CLNK CMC1 CMTM6 CNN2 CNOT6L COA1 CORO1A COTL1 COX5A CSRNP1 CTNNB1 CTSW CXCR3 CXCR4 CXXC5 CYRIA CYTIP DDIT3 DDIT4 DHRS3 DHRSX DKK3 DNAJA1 DNAJB6 DNAJC1 DNAJC4 DNPH1 DOCK8 DRAP1 DUSP1 DUSP10 DUSP2 DUSP4 DZIP3 ECH1 EGR1 EIF1AX EIF3G EIF4EBP1 EIF5 ELF1 ELL2 ELOVL5 ENG EOMES ERGIC1 ETS1 EVL FAM177A1 FASLG FBXO34 FCER1G FGR FHL3 FLOT1 FOS FOSB FOSL2 FYN GABARAPL1 GABPB1 GADD45B GALNT2 GALNT6 GATA3 GCHFR GEM GFOD1 GLIPR1 GLIPR2 GNLY GPR65 GRAMD1A GSN GSTM2 GSTP1 GYPC GZMA GZMK GZMM H2AJ H3-3A H3-3B HCST HDAC7 HELZ HIF1A HIP1 HLA-B HLA-DMB HMGN1 HOPX HSP90AB1 HSPA6 HSPD1 HSPE1 ICAM1 ID2 IER2 IER3 IER5 IFI35 IFITM1 IFITM10 IFITM2 IFITM3 IFNG IFNGR1 IFRD1 IGFBP2 IL12RB2 IL18RAP IL2RB INPP5D IPCEF1 IQGAP1 IRF1 IRF2BP2 IRF8 ITCH ITGA1 ITGA4 ITGA6 ITGAE ITM2C JAK1 JCHAIN JMJD6 JUN JUNB JUND KDM5B KDM6B KIR2DL4 KLF6 KLHL6 KLRB1 KLRC1 KLRC3 KLRD1 KLRF1 KMT2E KRT81 KRT86 LAMTOR1 LAT2 LCP1 LDB2 LDLRAD4 LEPROTL1 LITAF LPIN1 LPXN LSM2 LSM4 LSP1 LY6E LYST LZTFL1 MAFF MAP3K8 MAPK1 MATK MBNL1 MCL1 MCTP2 MCUB MICAL2 MIF MPG MPST MRPL14 MT-CO3 MT-ND1 MT-ND4 MT-ND4L MYADM MYC NAALADL1 NAMPT NAP1L4 NBL1 NCAM1 NCF1 NCOR1 NCR1 NDUFS8 NFE2L2 NFKB1 NFKBIA NFKBIB NFKBID NFKBIZ NKG7 NME2 NR4A1 NR4A2 NR4A3 NXT1 OCIAD2 OFD1 OGT ORAI2 OTULIN OXNAD1 PABPC1 PARP8 PAXX PDCD4 PDE4B PDE7A PDZD8 PFKFB3 PHF20 PHLDA1 PHYKPL PIK3AP1 PIK3CD PIK3R1 PILRB PIM2 PIM3 PITPNC1 PLAAT4 PLCG2 PLEKHA2 PLP2 PMAIP1 PNPLA2 PNRC1 POLR1F POLR2K POMP PPDPF PPP1R14B PPP1R15A PPP1R16B PRDX5 PRDX6 PRKAR1A PRKX PRR7 PRRC2C PSD4 PTGDR PTGER4 PTK2B PTMA PTP4A1 PTPN22 PTPN7 RAB11FIP1 RAB5IF RABAC1 RALGAPA1 RANBP2 RAP1GDS1 RASA1 RASA2 RASGEF1B RBBP8 RBCK1 RBKS RBM3 RBM39 RBM8A RBPJ REL RELB RGCC RGS1 RGS16 RHOB RHOC RIN3 RNF125 RNF130 RNF138 ROMO1 RPL10A RPL15 RPL17 RPL22L1 RPL23A RPLP1 RPS19 RPS24 RPS5 RTF2 RUNX2 SACM1L SAMD3 SAMSN1 SATB1 SDCBP SEC11A SEC14L1 SELENOH SELENOK SEPTIN7 SERTAD1 SESN1 SFMBT2 SH2D1A SH2D1B SKAP2 SKI SKIL SLA SLA2 SLAMF7 SLC16A3 SLC25A39 SLC25A5 SLC38A1 SLC4A4 SLC5A3 SLC7A5 SLFN5 SLTM SNX10 SOCS1 SPRY1 SPRY2 SPTBN1 SQSTM1 SRGAP3 SRGN SRSF2 SSH2 ST3GAL1 STAG2 STAM STAT4 STK17A STK17B STRBP STT3B SYAP1 SYK SYNRG SYTL3 TAF7 TAGLN2 TAMALIN TBCD TCIRG1 TCTN3 TENT5C TGFB1 TIPARP TLE1 TLN1 TMEM141 TMEM14B TMIGD2 TNFAIP3 TNFRSF18 TNFSF14 TOX TPT1 TRAF5 TRAPPC2B TRIM44 TRMO TSC22D3 TSPAN5 TTC39B TTN TXK TYROBP UBASH3B UBE2D3 UBE2I UBE2J1 UBE2L6 UROS VAPA VPS37B WDR83OS WDSUB1 WIPF1 WIPF3 XCL1 XCL2 YES1 YPEL1 YPEL5 ZBTB16 ZC3H12A ZFAND2A ZFAND5 ZFP36 ZFP36L2 ZNF331

Column: 41467_2022_32627_MOESM6_ESM.xlsx-NK_NKT_and_γδT_subsets-gene_name_NK_FCGR3A
Caption: PCA, UMAP, and Leiden clustering independently for further analysis. For these analyses, the first **3**  Supplementary Data 3
Genes (486): ABHD2 ADAM10 ADGRE5 ADGRG1 ADSS2 AGPAT4 AKAP13 AKNA AKR1C3 ALOX5AP AMD1 AOAH APMAP APOBEC3G ARF1 ARF4 ARHGAP9 ARID4B ARID5A ARIH2 ARL4C ARL5B ARMCX3 ARPC2 ATG4D ATP1B3 ATP5F1B ATP6V0B ATP6V0C AUTS2 B2M B3GNT7 B4GALT1 B4GALT4 BANP BCAS2 BCL2A1 BCL3 BHLHE40 BIRC2 BIRC3 BNIP3L BPGM BRD2 BTG1 BTG2 BUD31 BZW1 C12orf75 C1orf21 CADM1 CALM1 CALM2 CALR CARD11 CAST CCDC59 CCL3 CCL3L1 CCL4 CCL4L2 CCL5 CCND2 CCNH CCNI CCSER2 CD247 CD38 CD47 CD55 CD58 CD69 CD7 CD74 CD83 CD99 CDC42SE1 CDK17 CDKN1A CEBPB CEMIP2 CEP78 CHD1 CHIC2 CHMP1B CHST12 CLEC2B CLIC3 CLK1 CMC1 CMIP CNOT2 CNOT6L COMMD5 COX7B CREM CRIP1 CSNK1D CSRNP1 CST7 CTSW CXCR4 CYBA CYCS CYTIP DBI DCXR DDIT3 DDIT4 DDX24 DDX5 DDX6 DENND3 DIP2A DNAJA1 DNAJB6 DNTTIP2 DSTN DTHD1 DUSP10 DUSP2 EFHD2 EIF1 EIF5 EIF5A ELF1 ELL2 EMD ENC1 ENSA ETF1 F2R FAM177A1 FAM53B FAM53C FASLG FCER1G FCGR3A FEZ1 FGFBP2 FGL2 FLNA FMNL1 FOSL2 FTH1 FTL FYN GABARAPL1 GADD45B GCH1 GGA2 GK5 GNB2 GNG2 GNG5 GNLY GNPTAB GPCPD1 GPR65 GTF3C1 GZMB GZMH H2AX H2AZ1 H2AZ2 H3-3A H3-3B HAVCR2 HGSNAT HIPK2 HLA-A HLA-C HLA-DQA1 HLA-DRB5 HLA-E HNRNPA0 HNRNPA1 HNRNPA3 HNRNPC HNRNPDL HNRNPUL1 HSH2D HSP90AA1 HSPA5 HSPE1 ICAM1 ICAM2 ID2 IDI1 IER2 IER3 IER5 IFITM1 IFITM2 IFITM3 IFNG IFNGR1 IFRD1 IGFBP7 IL21R IL2RB INSIG1 IQGAP2 IRF1 IRF8 ISCA1 ISG20 ITGB1 ITGB2 ITPRIP IVNS1ABP JMJD6 JOSD1 JUN JUNB JUND KBTBD2 KDM6B KIR2DL1 KIR2DL3 KIR3DL1 KIR3DL2 KLF3 KLF6 KLRC2 KLRD1 KLRF1 KMT2E KPNA2 KRT86 LAMP1 LAT2 LDHA LGALS1 LILRB1 LIPF LITAF LMNA LMNB1 LPCAT1 LRRFIP1 LYN LYST MAFF MAGOH MAP1LC3B MAP2K3 MAP3K8 MAPK1 MAPK1IP1L MAPRE2 MBP MCL1 MCTP2 METRNL MGAT1 MIDN MOB4 MORF4L1 MRPL10 MT2A MTFP1 MTHFD2 MTSS1 MUC5AC MVD MXD1 MYL12B MYL6 NAPA NARF NCR1 NDUFB2 NDUFS5 NFATC2 NFE2L2 NFKB1 NFKB2 NFKBIA NFKBIB NFKBID NFKBIZ NINJ1 NKG7 NR4A1 NR4A2 NR4A3 NUCLEOLIN NUP98 NXT1 OASL OAZ1 ORAI1 OSER1 OSTF1 OTULIN P2RY8 PAIP2 PALLD PCBP1 PDE4A PDE4D PDIA3 PER1 PGA3 PGC PGK1 PHF20 PHLDA1 PIK3R1 PIM1 PIM2 PIM3 PITPNC1 PLAC8 PLEK PLEKHA2 PLIN2 PMAIP1 PNRC1 POLR2K POMP PPIA PPP1R15A PPP1R16B PPP2R5C PRDM1 PRF1 PRKX PRNP PRR7 PRRC2C PRSS23 PSMA7 PSMB6 PSME4 PTGER4 PTMA PTP4A1 PTPN7 PTPRC PTPRE PTS PXN RAB29 RAB5IF RAB8B RAC1 RALGAPA1 RAMP1 RASA3 RASGEF1B RASSF5 RBKS RBM38 RBM39 RBM8A REL RELA RELB RFTN1 RGS2 RHOB RHOG RHOH RIPK2 RNASEK RNF115 RNF125 RNF166 RNF168 RNF19A RPL36AL RRBP1 RSRP1 RUNX3 S100A6 S100B S1PR5 SAMSN1 SARAF SAT1 SBDS SDCBP SDF4 SEC14L1 SELENOK SELPLG SERBP1 SERPINB1 SERPINB9 SERTAD1 SH2D1B SH2D2A SH3GLB1 SKIL SKP1 SLA SLA2 SLC15A4 SLC16A3 SLC1A4 SLC25A3 SLC25A5 SLC2A3 SLC38A1 SLC3A2 SLC7A5 SOCS1 SORL1 SPON2 SPPL2A SQSTM1 SRGN SRRM1 SRSF2 SRSF3 SRSF5 ST3GAL1 ST3GAL4 ST3GAL5 STARD3NL STAT4 STK17B SUB1 SUMO2 SUN2 SYAP1 SYNE1 SYNE2 SYNGR1 SYTL3 TACC1 TAMALIN TAX1BP1 TENT4B TENT5C TERF1 TFDP2 TGFB1 TGFBR3 TGIF2 THAP2 THEMIS2 TMBIM1 TMEM50A TMEM71 TMSB10 TMSB4X TNF TNFAIP3 TNFRSF1B TOP1 TPI1 TPM4 TRAF1 TRAPPC10 TSEN54 TTC38 TUBA4A TXK TYROBP UAP1 UBB UBC UBE2B UBE2D3 UBE2J1 UBXN1 UPP1 UQCRFS1 USP11 VPS37B WIPF1 XBP1 YES1 YPEL5 YWHAZ ZBP1 ZBTB1 ZC3H12A ZEB2 ZFAND5 ZFP36 ZNF331 ZNRD2

Column: 41467_2022_32627_MOESM6_ESM.xlsx-NK_NKT_and_γδT_subsets-gene_name_γδT_BHLHE40
Caption: PCA, UMAP, and Leiden clustering independently for further analysis. For these analyses, the first **3**  Supplementary Data 3
Genes (490): ADGRE5 AKIRIN1 AKNA ALDOA ALOX5AP AMD1 ANXA1 ANXA5 APOBEC3G APOBEC3H ARF4 ARID5A ARID5B ARL4A ATG101 ATP1A1 ATP6V0C AUTS2 B3GNT2 B4GALT1 BAZ1A BCAS2 BCL2A1 BCL3 BHLHE40 BIRC3 BRD2 BTG1 BTG2 BTG3 BZW1 CALM2 CAMK4 CCDC59 CCL4 CCL4L2 CCNH CCNI CCNL1 CCR7 CCSER2 CD2 CD27 CD28 CD3D CD3E CD3G CD44 CD5 CD55 CD6 CD69 CD74 CD82 CD83 CD96 CDC37 CDK17 CDKN1A CDKN1B CHD1 CHMP1B CLEC2B CLEC2D CNOT6L COTL1 CREM CRIP1 CRYBG1 CSNK1D CSRNP1 CST7 CTSA CXCR3 CXCR4 CYCS CYTIP DDIT3 DDIT4 DDX21 DDX24 DDX3X DDX3Y DDX5 DENND4A DNAJA1 DNAJB1 DNAJB6 DNAJB9 DPP4 DUSP1 DUSP10 DUSP2 DUSP4 DUSP5 EEF1A1 EEF1D EEF1G EEF2 EEIG1 EIF1 EIF4A3 EIF5 ELF1 ELL ELL2 ELOVL5 EMD EML4 ERN1 ETF1 EZR FAM177A1 FAU FDX1 FKBP11 FNBP1 FOS FOSB FOSL2 FRMD4B FTH1 FYN G3BP2 GABARAPL1 GABARAPL2 GADD45B GAPDH GBP2 GCHFR GLIPR1 GNAS GNG2 GPR132 GPR171 GPR183 GPR35 GPR65 GRAMD1B GSPT1 GTF2B GYG1 GYPC GZMK H2AZ2 H3-3B HBP1 HERPUD1 HERPUD2 HIF1A HINT1 HLA-A HLA-DPA1 HLA-DPB1 HLA-DQA1 HLA-DQB1 HLA-DRA HLA-DRB1 HLA-DRB5 HMGA1 HNRNPA0 HNRNPA1 HNRNPA3 HNRNPC HNRNPLL HNRNPUL1 HPGD HSP90AA1 HSP90AB1 HSPA5 HSPA8 HSPA9 HSPD1 HSPE1 ICAM1 IDI1 IDS IER2 IFNG IFNGR1 IFRD1 IL12RB2 IL18RAP IL21R IL27RA IL32 IL7R ILF2 IRF1 IRF2BP2 ISCA1 ISG20 ISG20L2 ITM2A ITM2C ITPRIP IVNS1ABP JMJD1C JMJD6 JOSD1 JUN JUNB JUND KCNA3 KDM2A KDM2B KDM6B KLF10 KLF6 KLRC1 KLRG1 KMT2E KPNA2 LAG3 LAPTM5 LDHA LEPROTL1 LITAF LMNA LMNB1 LUZP1 LYST MAFF MAGOH MAP1LC3B MAP3K8 MAPK1IP1L MCL1 MCUB MICAL2 MRFAP1 MT-ND1 MT2A MTFP1 MTHFD2 MYADM MYH9 N4BP1 NAA50 NAMPT NCF1 NCOR2 NDUFS5 NDUFV2 NFATC2 NFE2L2 NFKB1 NFKB2 NFKBIA NFKBIB NFKBID NFKBIZ NIBAN1 NINJ1 NOP58 NPM1 NR3C1 NR4A1 NR4A2 NR4A3 NRBF2 NXPH4 NXT1 OASL OAT OAZ1 OCIAD2 ODC1 OFD1 OTULIN PABPC1 PAIP2 PBX4 PBXIP1 PCBP1 PDCD4 PDCL3 PDE4B PER1 PERP PFKFB3 PGK1 PHLDA1 PIK3R1 PIM3 PLIN2 PLK3 PLP2 PMAIP1 PMEPA1 PNRC1 POLR2K POMP PPIF PPP1R14B PPP1R15A PPP1R15B PPP1R16B PPP1R2 PRDX6 PRELID3B PRKX PRNP PRR7 PTGER4 PTMA PTMS PTP4A1 PTPN7 RAB5IF RAB9A RABAC1 RALA RALGAPA1 RANBP2 RARA RASGEF1B RBM8A REEP5 REL RELA RELB RGCC RGS10 RGS2 RHOH RIC8A RNF115 RNF138 RNF149 RNF19A RORA RPL10 RPL10A RPL13 RPL14 RPL15 RPL17 RPL18 RPL18A RPL19 RPL22L1 RPL23A RPL24 RPL26 RPL27A RPL28 RPL3 RPL30 RPL32 RPL35A RPL36 RPL36A RPL36AL RPL39 RPL41 RPL5 RPL6 RPL7A RPLP0 RPLP1 RPLP2 RPS12 RPS13 RPS14 RPS15 RPS15A RPS16 RPS18 RPS19 RPS2 RPS21 RPS23 RPS24 RPS25 RPS26 RPS27 RPS27A RPS28 RPS29 RPS3 RPS4X RPS4Y1 RPS5 RPS6 RPS7 RPS8 RPS9 RPSA RSL1D1 RTKN2 RUNX3 S100A10 SARAF SAT1 SATB1 SBDS SDCBP SELENOK SERP1 SERPINB9 SERTAD1 SFPQ SH2D1A SH2D2A SKIL SKP1 SLA SLA2 SLC16A3 SLC1A5 SLC25A3 SLC25A5 SLC25A6 SLC2A3 SLC38A1 SLC3A2 SLC7A5 SMARCA5 SNRPG SNX9 SOCS1 SOCS3 SPOCK2 SPTY2D1 SQSTM1 SRGN SRSF2 SRSF3 SRSF7 STARD7 STAT1 STAT4 SUB1 SURF4 SYAP1 SYTL3 TAGLN2 TANK TC2N TENT5C TERF2IP TGFB1 TGIF1 TGIF2 TIPARP TNF TNFAIP3 TNFRSF1B TNFSF14 TNIP1 TNIP3 TOMM20 TOP1 TPT1 TRAF1 TRAF4 TRAT1 TRMO TRMT10C TSPYL2 TTC39C TUBA1A TUBA1C TUBA4A TUBB4B UBC UBE2A UBE2B UBE2D3 UBE2S UPP1 USP36 VIM VPS37B WIPF1 YBX3 YIPF5 YPEL5 YWHAZ ZBTB1 ZBTB16 ZC3H12A ZFAND5 ZFP36 ZFP36L1 ZFP36L2 ZNF267 ZNF331 ZPR1

Column: 41467_2022_32627_MOESM6_ESM.xlsx-NK_NKT_and_γδT_subsets-gene_name_γδT_KLRG1
Caption: PCA, UMAP, and Leiden clustering independently for further analysis. For these analyses, the first **3**  Supplementary Data 3
Genes (484): AAK1 ABHD14B ADA ADD3 ADGRG5 ADRB2 AGTPBP1 AHNAK ANXA1 ANXA2R ANXA5 ANXA6 APEX1 APH1A APRT ARHGAP15 ARHGAP25 ARHGAP30 ARHGAP45 ARL14EP ARL4C ARRB2 ATF6B ATF7IP2 ATM ATP5F1A ATP5F1E ATP5IF1 ATP5ME ATP5MG ATP5MJ ATP5MK BCL11B BIN1 BIN2 BLOC1S4 BOLA3 BTF3 BTN3A2 BTN3A3 C12orf57 C12orf75 C1QBP CAPN2 CASP1 CASP4 CCDC107 CCND3 CD27 CD28 CD300A CD37 CD3D CD3E CD3G CD40LG CD48 CD5 CD52 CD6 CD74 CDC25B CDC42EP3 CEBPD CHCHD10 CLEC2D CLNS1A CMC1 CNBP CNIH1 CNN2 COL6A2 COMMD6 CORO1A COX16 COX4I1 COX6C COX7C CPNE2 CRBN CTSC CTSW CXCR3 CYB561 DAXX DBN1 DDX18 DECR1 DENND2D DENND4C DPP4 DUSP2 EDF1 EEF1A1 EEF1B2 EEF1D EEF1G EEF2 EGLN2 EHD1 EIF2S3 EIF3D EIF3E EIF3F EIF3H EIF3K EIF3L EIF3M EIF4B EMP3 EOMES ERN1 ERP29 ESYT1 FAM107B FAU FBL FHL3 FIS1 FKBP11 FLI1 FLNA FLOT2 FLT3LG FNTA FTL FXYD5 GABARAPL2 GALNT11 GBP1 GBP5 GIMAP1 GIMAP2 GIMAP4 GIMAP5 GIMAP6 GIMAP7 GLRX GNPDA1 GPSM3 GPX7 GRAP2 GSTK1 GTF3A GZMK GZMM H1-3 H1-4 HBB HCST HDAC1 HIGD2A HINT1 HLA-C HLA-DPA1 HLA-DPB1 HLA-DQB1 HLA-DRB1 HLA-DRB5 HLA-F HM13 HMGN4 HNRNPA1 HSD17B11 ICAM2 ICAM3 IL12RB2 IL16 IL18RAP IL32 IL7R IMP3 IMPDH2 INPP4B IRF3 ISCU ITGA6 ITGB2 JAKMIP1 KARS1 KCNA3 KCNAB2 KIF2A KLF2 KLF3 KLRB1 KLRC1 KLRG1 KMT2A KRTCAP2 LAG3 LAPTM5 LAT LBH LCK LDHB LDLRAP1 LIMD2 LIME1 LTB LY6E LY9 LYAR LYSMD2 MAD1L1 MAN2B1 MAPK8IP3 MATK MAZ MCUB MFNG MRFAP1L1 MRPL11 MRPL34 MRPS21 MT-ATP6 MT-ATP8 MT-CO2 MT-CO3 MT-CYB MT-ND1 MT-ND2 MT-ND3 MT-ND4L MT-ND5 MT-ND6 MT1E MT1X MYBL1 MYC MYL12A MYO1F MYO1G MZT2B NAA38 NACA NCOA4 NCOA7 NCOR2 NCR3 NDUFA1 NDUFA3 NDUFB9 NDUFC1 NHERF1 NHP2 NKG7 NME2 NOP53 NOSIP NPDC1 NPM1 NSA2 NSG1 ORAI1 OSTC P2RY8 P4HB PAG1 PARP1 PBXIP1 PDLIM2 PEBP1 PET100 PFDN5 PHACTR2 PHB1 PHB2 PIM1 PKM PLCG1 PLEK PLEKHJ1 PLSCR3 POLR1D POLR2I POLR2J PPIB PPP2R5C PRDX2 PRMT2 PRPF19 PRPF8 PSME1 PSME2 PTMS PTP4A2 PTPN6 PTPRCAP PTRHD1 PXN RAB29 RACK1 RASGRP2 RCSD1 RGS19 RHOF RIPOR2 RNF126 RNF167 RNF40 ROMO1 RORA RPA2 RPL10 RPL10A RPL11 RPL12 RPL13 RPL13A RPL14 RPL15 RPL17 RPL18 RPL18A RPL19 RPL21 RPL22 RPL23 RPL23A RPL24 RPL26 RPL27 RPL27A RPL28 RPL29 RPL3 RPL30 RPL31 RPL32 RPL34 RPL35 RPL35A RPL36 RPL36A RPL36AL RPL37 RPL37A RPL38 RPL39 RPL4 RPL41 RPL5 RPL6 RPL7 RPL7A RPL8 RPL9 RPLP0 RPLP1 RPLP2 RPS10 RPS11 RPS12 RPS13 RPS14 RPS15 RPS15A RPS16 RPS17 RPS18 RPS19 RPS2 RPS20 RPS21 RPS23 RPS24 RPS25 RPS26 RPS27 RPS27A RPS28 RPS29 RPS3 RPS3A RPS4X RPS4Y1 RPS5 RPS6 RPS7 RPS8 RPS9 RPSA RRP1B RSL1D1 RSL24D1 RTKN2 RWDD1 S100A10 S100A4 S100A6 S1PR1 S1PR4 SAMD3 SAMHD1 SATB1 SCAMP2 SDAD1 SEC11C SEC61G SELL SH2D1A SH3BGRL3 SH3BP1 SH3BP5 SHISA5 SIPA1 SIT1 SLAMF1 SLC25A6 SMDT1 SNRPA SNRPD2 SNRPF SNRPN SORBS3 SPOCK2 SPTBN1 SRP9 SRPRA SRSF1 SRSF8 SSBP1 SSR2 SSR3 SSR4 ST6GAL1 STAT1 STK38 STMN3 SYNE1 SYNE2 SYNRG SYTL1 SYTL2 TBC1D10C TBCA TC2N TCF7 TES TGFBR3 THEM4 THEMIS TLE5 TMA7 TMC6 TMEM109 TMEM123 TMEM14B TMEM258 TMEM63A TNFAIP8 TNFRSF1A TOMM7 TPST2 TPT1 TRAF3IP3 TRANK1 TRAPPC2L TRAT1 TSC22D4 TTC3 TTC39C TUFM TXNIP UBA52 UBE2L6 UBE2V1 UBL4A UBL5 UFC1 UQCR11 UQCRB URM1 UXT VAMP5 VPS4A VPS51 VSIR WDR54 XBP1 YIPF3 YWHAQ ZBTB16

Column: 41467_2022_32627_MOESM6_ESM.xlsx-NK_NKT_and_γδT_subsets-gene_name_γδT_KIR2DL4
Caption: PCA, UMAP, and Leiden clustering independently for further analysis. For these analyses, the first **3**  Supplementary Data 3
Genes (478): A1BG ABCB1 ABI3 ABLIM1 ACAP1 ACP5 ACTB ACTG1 ACTR3 ADAM28 ADAMTS17 AKAP13 AKAP5 ALOX5AP ANAPC16 ANKRD28 ANTKMT ANXA11 ANXA5 AOAH AP2A1 APBB1IP AREG ARF6 ARHGAP18 ARHGAP9 ARHGDIB ARHGEF7 ARL6IP5 ARPC1B ARPC3 ASB2 ASXL2 ATIC ATP10D ATP5F1B ATP5F1C ATP5F1D ATP6V0A2 ATP8A1 ATP8B4 ATXN1 AUTS2 BAX BCAS4 BCL2 BCL2L11 BLMH BTF3 BTG1 BUB3 C11orf58 CALCOCO2 CAMK4 CAPG CAPZA1 CAPZB CBLB CCDC50 CCDC69 CCL3L1 CCL5 CCND2 CCNI CCRL2 CCT4 CCT6A CCT8 CD101 CD151 CD160 CD3D CD3E CD3G CD52 CD53 CD55 CD63 CD69 CD7 CD8A CD8B CD9 CD96 CDC14A CDIP1 CDK6 CELF2 CHCHD10 CHN2 CHPT1 CHST11 CIB1 CISH CKLF CLDND1 CLEC2B CLNK CMPK1 CMTM3 CMTM6 CMTM7 COA1 CORO1A COTL1 CPD CRACR2B CRTAM CRYBG1 CSDE1 CSF1 CTSA CXCR6 CYTIP DAPK2 DARS1 DBN1 DCXR DDAH2 DDIT4 DEGS1 DEK DENND1B DNAJB4 DNAJC4 DNPH1 DOCK10 DOCK8 DUSP4 DUT DZIP3 ECH1 ECI2 EEF1A1 EEF1B2 EEF1G EEF2 EID1 EIF1AX EIF2S3 EIF3E EIF3L EIF3M ELF1 EMB ENSA ENTPD1 EPAS1 ETFB EVI2A EVI2B EVL FAM3C FASLG FGFR1OP2 FIBP FKBP1A FKBP5 FOS FTL FYN G3BP2 GALNT2 GAPDH GEM GFI1 GFOD1 GLIPR1 GNAS GNPTAB GPI GPR171 GPR174 GPR18 GPR25 GPR34 GPR55 GPR82 GPRIN3 GPX4 GSTK1 GSTP1 GYG1 GYPC GZMA H1-10 HAGHL HAVCR2 HCLS1 HDLBP HERC1 HIP1 HM13 HMGB1 HMGN1 HMGN2 HMOX1 HMOX2 HNRNPAB HNRNPC HNRNPL HOPX HSP90AB1 HSPA1A HSPA1B HSPA6 HSPB1 HSPD1 HSPE1 HSPH1 ID2 ID3 IKZF2 IKZF3 IL32 IL6ST IL7R ISYNA1 ITGA1 ITGAE ITM2A ITM2B ITM2C IVNS1ABP JAML JUN KIF13B KIR2DL4 KLRB1 KLRC1 KLRC2 KLRC3 KRT81 KRT86 LAMP1 LAT2 LAYN LCK LCP2 LDLRAD4 LEPROTL1 LIMS1 LPIN1 LPXN LSM2 LSP1 MAD2L2 MAGED2 MAP4 MAP4K1 MBNL1 MDFIC MDH2 METTL26 METTL9 MGAT5 MGLL MIF MNAT1 MPC2 MPG MPHOSPH9 MPST MSH3 MT-ND1 MT-ND2 MT-ND4 MVB12B MYH9 MYL12B MYO1E MZT2B NAP1L4 NBL1 NCF1 NCF4 NCOR1 NCOR2 NDFIP2 NDUFS8 NEDD9 NHP2 NIN NME2 NPM1 NR3C1 NSMCE1 NUGGC OCIAD1 OCIAD2 ODF2L OSTF1 OXNAD1 P2RY10 PABPC1 PACS1 PARK7 PARP8 PARVB PARVG PAXX PCBP2 PCID2 PCM1 PCNP PDCD4 PDE3B PDE4D PDIA6 PEBP1 PFKFB3 PGK1 PHB2 PHPT1 PHTF1 PHYKPL PIK3IP1 PIK3R1 PITPNC1 PLCG2 PLPP1 PNISR PNPLA2 PPA1 PPIG PPM1B PRDM1 PRDX3 PRDX5 PRDX6 PRKACB PRKAR1A PRKCH PRP4K PSMA1 PSMD13 PTDSS1 PTGER4 PTK2B PTMA PTMS PTPN22 PTPN6 RAB27A RAB3GAP1 RAB8B RABAC1 RAC2 RACK1 RAP1A RASA2 RCAN3 RESF1 RETREG1 REX1BD RGL4 RGS1 RGS10 RGS2 RHOC RHOH RIN3 RNF187 RPL10A RPL12 RPL13 RPL15 RPL17 RPL18A RPL22 RPL32 RPL4 RPL5 RPL8 RPLP0 RPLP1 RPLP2 RPS10 RPS11 RPS13 RPS18 RPS19 RPS2 RPS20 RPS3A RPS4X RPS5 RPS6 RPS9 RPSA RTCA RTRAF SAMSN1 SARAF SCCPDH SCML4 SEC11A SEL1L3 SELENOH SEPTIN1 SEPTIN6 SEPTIN7 SIRAL2 SIRPG SKAP1 SLA2 SLC12A6 SLC25A15 SLC25A39 SLC25A5 SLC4A7 SLFN12L SMARCA2 SMC4 SMIM3 SNRPB SNX9 SOCS1 SP140 SPCS1 SPRY1 SRGAP3 SRI SRP14 SSBP4 SSH1 STAM STK17A STK17B STN1 STOM SURF4 SUSD3 SYNGR2 SYTL2 SYTL3 TARS3 TCEA1 TCIRG1 TGFBR2 THEMIS TIGIT TMBIM6 TMEM14B TMEM14C TMEM167A TMEM230 TMIGD2 TMSB4X TMX4 TNFRSF18 TNIP3 TOX TPI1 TPT1 TRABD TRAPPC1 TRAT1 TSPAN5 TSPYL2 TTC3 TTN UBAC2 UBASH3B UBE2D2 UBXN4 UGP2 VASP VIM WDR83OS XCL1 XCL2 YBX1 ZBTB16 ZBTB20 ZBTB38 ZFP36 ZYX

Column: 41467_2022_32627_MOESM6_ESM.xlsx-NK_NKT_and_γδT_subsets-gene_name_γδT_ZNF683
Caption: PCA, UMAP, and Leiden clustering independently for further analysis. For these analyses, the first **3**  Supplementary Data 3
Genes (476): A1BG ABCB1 ABCG1 ABLIM1 ACAP1 ACP5 ACTB AHI1 AKAP13 AKAP5 AKIRIN2 ALDOA ALOX5AP AMZ2 ANAPC16 ANKRD28 ANKRD37 ANXA11 ANXA5 AOAH APBA2 APBB1IP AREG ARF6 ARHGAP18 ARHGAP9 ARHGDIB ARID5B ARL4A ARPP19 ASXL2 ATF3 ATF7IP ATP10D ATP5F1C ATP6V0C ATP6V1G1 ATP8A1 ATP8B4 AUTS2 BCAS4 BCLAF1 BHLHE40 BIRC3 BTG1 BTG2 BTG3 BUB3 CACYBP CALM2 CAMK4 CAPG CASS4 CBLB CCDC50 CCL4 CCL4L2 CCL5 CCNH CCNI CD101 CD160 CD2 CD3D CD3E CD3G CD52 CD53 CD55 CD63 CD69 CD7 CD74 CD8A CD9 CD96 CD99 CDC14A CDKN1A CDKN1B CELF2 CEMIP2 CHCHD10 CHCHD2 CHPT1 CHST11 CIAO2B CITED2 CKLF CKS2 CLEC2B CLEC2D CLIC1 CLK1 CLNK CMC2 CMIP CMPK1 CMTM7 COTL1 COX5A COX6A1 COXFA4 CPNE7 CREM CRIP1 CRTAM CRYBG1 CSDE1 CSF1 CSRNP1 CTLA4 CTSA CTSW CXCR3 CXCR4 CXCR6 CYTIP DAPK2 DDIT4 DDX3X DENND1B DOCK10 DOCK5 DOCK8 DR1 DUSP1 DUSP2 DUSP4 DUSP5 DYNLT1 DZIP3 ECH1 ECI2 EEIG1 EID1 EIF1 EIF1AX EIF5 ELF1 EMB EML4 ENTPD1 EPAS1 EPS15 EVI2A EVL FABP5 FAM177A1 FAM3C FASLG FGFR1OP2 FKBP1A FKBP4 FKBP5 FOS FOSB FOSL2 FTL FYN G3BP2 GABARAPL1 GALNT2 GAPDH GATA3 GCC2 GCHFR GFI1 GLIPR1 GLUL GNAS GOLIM4 GPI GPR171 GPR174 GPR18 GPR25 GPR65 GPRIN3 GPX4 GSPT1 GSTK1 GSTP1 GTF2B GUK1 GYG1 GYPC H1-10 H2AZ1 H3-3B HERC1 HERPUD1 HERPUD2 HLA-A HLA-B HLA-DMA HLA-DPA1 HLA-DPB1 HLA-DQA1 HLA-DRA HLA-DRB1 HLA-DRB5 HMGB1 HMGB2 HMGN1 HNRNPL HOPX HPGD HPRT1 HSP90AB1 HSPA1B HSPA5 HSPB1 HSPD1 HSPE1 HSPH1 ID2 IDH2 IFI27L2 IFNG IKZF2 IL21R IL32 IL6ST IL7R IQGAP1 IRF4 ISG20 ITGA1 ITGAE ITM2A ITM2C IVNS1ABP JAKMIP1 JAML JCHAIN JMJD6 JUN JUNB JUND KIF13B KIR2DL3 KIR2DL4 KLF6 KLHL6 KLRC1 KLRC2 KLRC3 KLRD1 KRT86 LAG3 LCK LCP2 LDHA LDHB LDLRAD4 LEPROTL1 LGALS3 LMNB1 LPAR2 LSM2 LSP1 MAP3K8 MAP4 MAP4K1 MAPK1IP1L MCL1 MDH2 METTL9 MGLL MIF MPC2 MT-ND1 MTFP1 MVB12B MYADM MYH9 MZB1 MZT2A NAA50 NAP1L4 NBL1 NCF1 NCOR1 NCOR2 NDUFS5 NDUFS8 NENF NIBAN1 NIN NOP58 NR3C1 NR4A1 NR4A2 NR4A3 NSD3 NUDT4 OASL OAZ1 OCIAD2 ODC1 OST4 OXNAD1 P2RY10 PABPC1 PAPOLA PARK7 PARP8 PARVB PAXX PCM1 PCNP PDCD4 PDCL3 PDE3B PDE4A PDE4B PDE4D PEBP1 PER1 PFDN5 PFKFB3 PGA3 PGK1 PHLDA1 PIK3IP1 PIK3R1 PLAAT3 PLAAT4 PLP2 PNRC1 PPDPF PPM1B PPP1CB PPP1R15A PPP1R16B PPP1R2 PRDX5 PRDX6 PRP4K PRXL2C PTGER4 PTGES3 PTMA PTMS PTP4A1 PTPN1 PTPN22 PTPRCAP PTTG1 RAB27A RAB3GAP1 RAB5IF RABAC1 RAC1 RANBP2 RAP1A RASA2 RASGEF1B RBKS RBM8A RBMX RBPJ RCAN3 REL RESF1 RETREG1 RGCC RGS1 RGS10 RGS18 RGS2 RHOB RHOH RIN3 RNF19A RPL18A RPL8 RPLP1 RPS18 RPS19 RPS4X RPS5 RPS9 S100A10 SAMSN1 SARAF SBDS SCML4 SDCBP SEL1L3 SELENOK SEPTIN7 SGMS1 SH3BGRL3 SIRAL2 SIRPG SKAP1 SKIL SLA SLA2 SLC25A6 SLC2A3 SLC3A2 SLC4A7 SLC7A5 SLF1 SMARCA2 SOCS1 SOD1 SP100 SP140 SPRY1 SPRY2 SRGAP3 SRGN SRI SRP14 SRSF7 SSBP4 ST3GAL1 STAT3 STK17A STK17B STK4 STOM STRAP SUMO2 SURF4 SUSD3 SYTL3 TAGLN2 TBCC TBCD TENT5C TERF2IP THEMIS TIGIT TM2D3 TMEM14B TMEM14C TMEM59 TMF1 TMSB4X TMX4 TNFAIP3 TNIP3 TPD52 TPI1 TPT1 TRMT112 TSC22D3 TSPAN5 TSPYL2 TUBA1A TUBA4A UBAC2 UBASH3B UBC UBE2D2 UBE2D3 VAV3 VCAM1 VIM VPS37B WIPF1 XCL1 XCL2 YPEL5 ZBTB38 ZFAND2A ZFP36 ZFP36L2 ZNF331 ZNF683 ZYX

Column: 41467_2022_32627_MOESM6_ESM.xlsx-NK_NKT_and_γδT_subsets-gene_name_αβ_T
Caption: PCA, UMAP, and Leiden clustering independently for further analysis. For these analyses, the first **3**  Supplementary Data 3
Genes (483): A1BG ABRACL ACAP1 ADAM19 ADK AHR AKIRIN1 ALG13 AMD1 ANKRD12 ANKRD28 ANP32B ANXA5 AP3M2 AQP3 ARID5B ARL4A ATF3 ATP1A1 ATP6V1G1 BAG3 BATF BCAS2 BCL11B BCL2 BIRC3 BTF3 BTG1 BTG2 BTG3 C12orf57 CACYBP CAMK4 CAPG CBLB CCL20 CCNH CCNI CCNL1 CCR4 CCR6 CCR7 CD2 CD27 CD28 CD3D CD3E CD3G CD4 CD40LG CD44 CD5 CD6 CD69 CD82 CD84 CD8A CD8B CD96 CDC14A CDC42SE2 CDKN1A CDKN1B CERK CHCHD10 CIB1 CITED2 CLDND1 CLEC2D CLPP CMTM7 CMTM8 CNIH1 CNN2 CORO1B COTL1 COX7C CREM CRYBG1 CSRNP1 CTLA4 CTSB CXCL13 CXCR3 CXCR4 CXCR6 CYTIP DDX24 DDX3X DGKA DNAJA1 DNAJB1 DNAJB9 DNPH1 DPP4 DUSP1 DUSP16 DUSP2 DUSP4 DYNLT1 DYNLT3 EEF1A1 EEF1B2 EEF1D EEF1G EEF2 EEIG1 EIF1 EIF3E EIF3H EIF5 ELF1 ELK3 ELOVL5 EMB EML4 ERP29 ETS1 EVI2A EZR FAAH2 FABP5 FAM177A1 FAS FAU FBLN7 FKBP5 FLT3LG FOS FOSB FOXO1 FOXP1 FOXP3 FRMD4B FTH1 FUS FXYD5 FYB1 G3BP2 GALM GCC2 GIMAP5 GK GMFG GNA15 GNAS GPR171 GPR183 GPRIN3 GRAMD1A GSPT1 GSTK1 GTF2B GZMK H3-3B HERPUD1 HIF1A HINT1 HIVEP2 HMGA1 HMGB2 HNRNPLL HSP90AB1 HSPD1 HSPE1 HSPH1 ICOS IDS IFI44 IL2RA IL32 IL6R IL6ST IL7R INPP4B IPCEF1 ISCU ISG20 ITGA1 ITK ITM2A ITM2B ITM2C JAK3 JAML JMJD1C JUN JUNB JUND KCNA3 KDSR KLF6 LAG3 LAPTM5 LDHB LDLRAD4 LDLRAP1 LEF1 LEPROTL1 LGALS3 LIMS1 LMNA LPAR2 LRRC8C LSR LTB LYST MAF MAL MALT1 MAPK1IP1L MAST4 MCL1 MCUB MGAT4A MIF MLLT3 MPZL3 MT-CYB MT-ND1 MT-ND2 MYADM MYC MZT2A NAMPT NAP1L1 NCF1 NCF4 NCOR2 NDFIP1 NDUFS5 NDUFV2 NELL2 NENF NFKBIA NFKBIZ NIBAN1 NICOL1 NIN NOP58 NPM1 NR3C1 NR4A2 NSD3 NSMCE3 NUP98 OCIAD2 ODC1 ODF2L OXNAD1 P2RY10 PABPC1 PAG1 PARP8 PASK PBX4 PBXIP1 PCED1B PDCD1 PDCD4 PDCL3 PDE3B PDE4B PDE4D PDE4DIP PEBP1 PELI1 PER1 PERP PFDN5 PFKFB3 PGA3 PGC PGK1 PHF1 PHLDA1 PHTF2 PIK3IP1 PIM2 PIM3 PKM PLEC PLK3 PLP2 PMAIP1 PNRC1 PPA1 PPDPF PPP1CB PPP1R15A PPP1R2 PRDX1 PTGER4 PTGES3 PTTG1 R3HDM4 RACK1 RAN RBMX RBPJ RCAN3 RELB RESF1 RETREG1 RGCC RGS1 RGS10 RGS2 RHBDD2 RHOH RIC3 RILPL2 RNASET2 RNF149 RNF19A RORA RPL10 RPL10A RPL11 RPL12 RPL13 RPL13A RPL14 RPL15 RPL17 RPL18 RPL18A RPL19 RPL22 RPL22L1 RPL24 RPL28 RPL29 RPL30 RPL32 RPL34 RPL35A RPL36 RPL39 RPL4 RPL5 RPL6 RPL7 RPL7A RPL8 RPL9 RPLP0 RPLP1 RPLP2 RPS10 RPS12 RPS13 RPS14 RPS15 RPS15A RPS16 RPS18 RPS19 RPS2 RPS20 RPS23 RPS25 RPS27A RPS28 RPS3 RPS3A RPS4X RPS5 RPS6 RPS7 RPS8 RPS9 RPSA RSBN1 RSL1D1 RUNX2 S100A10 SAMSN1 SARAF SAT1 SBDS SC5D SDCBP SELENOK SELENOM SELL SEPTIN1 SEPTIN6 SERINC5 SERP1 SESN1 SESN3 SF1 SFPQ SFXN1 SGTB SH2D1A SIAH2 SIRAL2 SIRPG SIT1 SKIL SLA SLAMF1 SLC25A6 SLC2A3 SLC3A2 SLC4A7 SLC7A5 SLC7A6 SMAP2 SMCHD1 SMDT1 SNX9 SOCS1 SOCS3 SOD1 SPOCK2 SRGN SRRT SRSF7 STAT1 STAT3 STK17B STK4 SUSD3 SVIP SYNGR2 SYPL1 TACC3 TAF1D TAGAP TANK TBC1D4 TC2N TCF7 TENT5C TERF2IP TESPA1 TGIF1 THEM4 THEMIS TIFA TIPARP TLK1 TMEM123 TMEM14B TMEM14C TMEM154 TMEM243 TNFAIP3 TNFAIP8 TNFRSF25 TNFRSF4 TNFRSF9 TNFSF13B TNFSF8 TOB1 TOMM20 TPT1 TRAF1 TRAT1 TSC22D3 TSHZ2 TSPYL2 TTC39C TUBA1A TUBA4A UBASH3A UBC UBE2B USP15 USP36 VIM WNK1 YPEL5 ZC3H12D ZEB1 ZFAND5 ZFP36 ZFP36L2 ZNF331 ZNF831
